Paper: PMC8596617
Source: Rummagene, which extracts columns of genes from supplementary tables. Genes are given as human symbols even where the study used another organism, and not in the table's order.

Column: EXD-30-1775-s003.docx-0-Gene
Caption: mRNA expression levels. 23 The primers used in this study are listed in Table **S1**  App S1. Supplemental information  Click here for additional data file
Genes (36): CCL17, CCL22, CHI3L2, CLDN1, CST6, FLG, FLG2, HRNR, IL32, IL37, IL4R, KLK5, KLK7, KRT10, KRT14, KRT16, KRT17, KRT2, KRT5, KRT6A, KRT9, LCE3A, LCN2, LTF, LYZ, MKI67, MMP12, PI3, RPLP0, S100A7, S100A7A, S100A8, S100A9, SERPINA3, SPRR2D, TSLP

Column: EXD-30-1775-s003.docx-3-Gene
Caption: mRNA expression levels. 23 The primers used in this study are listed in Table **S1**  App S1. Supplemental information  Click here for additional data file
Genes (12): CHI3L2, FLG, FLG2, HRNR, LCN2, LTF, MMP12, S100A7, S100A7A, S100A8, S100A9, SERPINA3

Column: EXD-30-1775-s003.docx-4-Gene
Caption: mRNA expression levels. 23 The primers used in this study are listed in Table **S1**  App S1. Supplemental information  Click here for additional data file
Genes (23): CCL17, CCL22, CLDN1, CST6, IL32, IL37, IL4R, KLK5, KLK7, KRT10, KRT14, KRT16, KRT17, KRT2, KRT5, KRT6A, KRT9, LCE3A, LYZ, MKI67, PI3, SPRR2D, TSLP

Column: EXD-30-1775-s003.docx-5-Gene
Caption: mRNA expression levels. 23 The primers used in this study are listed in Table **S1**  App S1. Supplemental information  Click here for additional data file
Genes (41): BIRC3, CCL17, CCL22, CHI3L2, CLDN1, CST6, DPP4, FLG, FLG2, HRNR, IL32, IL37, IL4R, KLK7, KRT10, KRT14, KRT16, KRT17, KRT2, KRT5, KRT6A, KRT9, LCE1D, LCE1E, LCE3A, LCN2, LTF, LYZ, MKI67, MMP12, PRSS53, S100A11, S100A7, S100A7A, S100A8, S100A9, SERPINA3, SPRR2B, SPRR2D, TNC, TSLP
